Paper: PMC7730006
Gene lists read by software from the paper's tables and supplementary files (Rummagene). Names were converted to human gene symbols, whatever the organism studied; row order is not kept.

Column: ijms-21-09055.nxml--Gene_Name
Caption: the National Institute of Dental and Craniofacial Research (NIDCR) Salivary Gland Map database (http://sgmap.nidcr.nih.gov/sgmap/sgexp.html). **Table 3**  List of ten secreted proteins in the MSC co-culture media at day 1, which are known to be involved in cell differentiation and mouse salivary gland developmentFN1AGRNSPARCLGALS3CYR61IGFBP7TXNFSTL1ECM1LAMB2
Genes (10): FN1, SPARC, FSTL1, ECM1, AGRN, LGALS3, CCN1, IGFBP7, TXN, LAMB2
